Gene lists read by software from the paper's tables and supplementary files (Rummagene). Names were converted to human gene symbols, whatever the organism studied; row order is not kept.

Genes (49): APOD, BCAS1, BIRC3, BPIFA1, BPIFA2, BPIFB1, CDC42EP5, CEACAM5, CEACAM6, CEACAM7, CFB, COXFA4L3, CP, CXCL1, CXCL17, CYP4Z1, FCGBP, FOXA1, HPGD, IKBKE, LYPD2, MACC1, MARCKSL1, MDK, MGAT4A, MUC1, MUC16, MUC20, MUCL1, MX1, NDRG2, PARM1, PDZK1IP1, PGM2L1, PIGR, PLAAT3, PLAAT4, PLEKHS1, PRKAR2B, RARRES2, RBPMS, RNASE1, SAA4, SCGB1A1, SELENBP1, TC2N, TJP3, TNFAIP2, ZG16B
Column: 12935_2025_3637_MOESM1_ESM.docx-2-EMT-

Genes (27): A3GALT2, CALY, CCL3, CCL4, CENPT, COL22A1, DAGLA, DCDC2C, EPHX3, GRIN2A, IGFN1, IL32, IQCN, KHDRBS3, NPB, OSR2, PFDN2, PHF21B, PLPPR3, PYGM, PYHIN1, SLC14A2, SPRR2D, TMEFF2, TMSB15A, TNFSF15, TRPV3
Column: 12935_2025_3637_MOESM1_ESM.docx-2-EMT

Genes (48): BHLHE41, BST2, CLEC2B, COXFA4L3, DDX60, EHF, FYB1, GBP4, HERC6, HLA-B, IFI27, IFI44, IFI44L, IFI6, IFIH1, IFIT1, IFIT3, IFITM1, INHBA, IRF9, ISG15, ISG20, KRT6B, LCN2, MAOA, MX1, MX2, OAS1, OAS2, OAS3, OASL, PARP9, PLAAT4, PLD5, PLSCR1, RIGI, RIMS2, S100A9, SAMD9, SERPINB13, SERPINB3, SLPI, SRPX, STAT1, TRIM22, UBE2L6, WFDC2, ZNFX1
Column: 12935_2025_3637_MOESM1_ESM.docx-2-Epi

Genes (47): ANLN, ARF5, BRCA1, CDC6, CENPF, CEP55, CLSPN, CSF3, CXCL1, CXCL8, DDX60, DTL, ESCO2, FAM107B, FEN1, GINS1, GINS2, GTSE1, HERC5, HERC6, IFI27, IFI44, IFI6, IFIH1, IFIT1, IFIT3, IL7R, ISG15, KIF4A, MCM10, MCM3, MKI67, MX1, MYBL2, OAS1, OAS2, OAS3, OASL, PBK, SAMD9, SPC25, STC1, TFPI2, TK1, TNFAIP3, TPX2, ZWINT
Column: 12935_2025_3637_MOESM1_ESM.docx-2-Mes

Genes (49): ANLN, ARF5, ASPM, BIRC5, BRCA1, BUB1B, CCNB1, CDC20, CENPF, CENPK, CENPW, CEP55, CHAF1A, CIT, CLSPN, CXCL1, CXCL5, CXCL8, DIAPH3, DLGAP5, FOXM1, GTSE1, HELLS, HMMR, IL7R, ISG15, KIF11, KIF23, KIF4A, LMNB2, MCM10, MCM4, MCM7, MKI67, MYBL2, NUSAP1, ORC6, PBK, PRC1, RRM2, SHCBP1, SPC25, TFPI2, TK1, TNFRSF12A, TPX2, TYMS, UBE2C, ZWINT
Column: 12935_2025_3637_MOESM1_ESM.docx-2-InB

Paper: PMC11789407
